Gene lists read by software from the paper's tables and supplementary files (Rummagene). Names were converted to human gene symbols, whatever the organism studied; row order is not kept.

Genes (10): MECP2, MBD4, MBD2, DNMT1, TRDMT1, MBD6, DMAP1, MBD3, MBD1, MBD5
Column: NIHMS529121-supplement-Supplementary_Table_1.xlsx-DNMT-MBD-HUMAN
Caption: morpholinos to knock down expression of 488 zebrafish orthologs of 425 human chromatin factors (**Supplementary Table 1**)

Genes (33): CHD3, CBX8, CHD9, CBX5, CHD4, CHD6, ARID4A, ARID4B, CBX1, ARID3C, ARID2, CDY1, ARID5B, CHD1, CBX2, ARID1A, CDY2B, CHD5, CBX6, CBX4, CDYL, ARID1B, CBX7, CDY1B, CDYL2, CBX3, ARID5A, ARID3B, CHD7, CDY2A, CHD2, ARID3A, CHD8
Column: NIHMS529121-supplement-Supplementary_Table_1.xlsx-CHD-ARID-HUMAN
Caption: morpholinos to knock down expression of 488 zebrafish orthologs of 425 human chromatin factors (**Supplementary Table 1**)

Genes (47): KMT2A, EHMT1, EHMT2, PRDM1, SETD2, NSD1, KMT2C, NSD2, PRDM11, SETD5, SETD1B, KMT5A, ASH2L, PRDM8, SETDB1, PRDM2, KMT5C, DOT1L, SMYD1, SMYD4, PRDM5, PRDM12, PRDM13, SETD3, SETD6, SETD1A, PRDM4, SETD7, SUV39H1, SMYD3, PRDM6, SETDB2, KMT2E, SETBP1, PRDM15, ASH1L, PRDM14, PRDM16, SETMAR, NSD3, EZH1, KMT5B, SETD4, SMYD2, EZH2, MECOM, SMYD5
Column: NIHMS529121-supplement-Supplementary_Table_1.xlsx-SET-HMT-HUMAN
Caption: morpholinos to knock down expression of 488 zebrafish orthologs of 425 human chromatin factors (**Supplementary Table 1**)

Genes (17): HDAC1, HDAC8, HDAC4, HDAC9, HDAC5, SIN3A, HDAC3, HDAC11, SIRT2, HDAC10, HDAC6, SIRT7, HDAC2, SIRT6, HDAC7, SIN3B, SIRT1
Column: NIHMS529121-supplement-Supplementary_Table_1.xlsx-HDAC-HUMAN
Caption: morpholinos to knock down expression of 488 zebrafish orthologs of 425 human chromatin factors (**Supplementary Table 1**)

Genes (13): HAT1, KAT8, NCOA3, KAT2A, KAT6B, NCOA1, TRRAP, ELP3, NAT10, KAT7, KAT5, NCOA2, OGA
Column: NIHMS529121-supplement-Supplementary_Table_1.xlsx-HAT-HUMAN
Caption: morpholinos to knock down expression of 488 zebrafish orthologs of 425 human chromatin factors (**Supplementary Table 1**)

Genes (18): KDM4D, JMJD4, KDM3A, KDM5C, KDM6B, KDM3B, JARID2, JMJD8, KDM7A, KDM4B, KDM4C, KDM5B, JMJD1C, KDM4A, JMJD6, KDM8, KDM6A, JMJD7
Column: NIHMS529121-supplement-Supplementary_Table_1.xlsx-Jumonji-HUMAN
Caption: morpholinos to knock down expression of 488 zebrafish orthologs of 425 human chromatin factors (**Supplementary Table 1**)

Genes (55): ATAD2B, BRD1, JADE3, JADE1, PHF20, JADE2, PHF6, EP300, SP100, TAF1, CECR2, ING4, BRWD1, ING3, ING2, BRD9, PYGO1, MTA1, PHF14, BRPF1, ATAD2, ORC2, PHIP, PYGO2, SP140, ING5, BRD4, PHF10, MTA2, SP110, ZMYND11, PHF12, TAF1L, PHF3, AIRE, BAHD1, BRD7, BRD2, PBRM1, BRD8, PHF21A, ORC1, TRIM24, CREBBP, MTA3, DIDO1, BRWD3, RSF1, ING1, BRPF3, BRD3, SMARCA4, PHF23, BPTF, PHF7
Column: NIHMS529121-supplement-Supplementary_Table_1.xlsx-Bromo-PHD-HUMAN
Caption: morpholinos to knock down expression of 488 zebrafish orthologs of 425 human chromatin factors (**Supplementary Table 1**)

Genes (22): SET, ASF1A, RBBP4, CHAF1A, NAP1L3, TSPYL4, NAP1L4, TSPYL1, BANF1, BANF2, HIRA, TSPYL2, TSPYL6, NAP1L5, RBBP7, CHAF1B, TSPYL5, RBBP5, NAP1L2, NAP1L1, ASF1B, CHRAC1
Column: NIHMS529121-supplement-Supplementary_Table_1.xlsx-NAP-HUMAN
Caption: morpholinos to knock down expression of 488 zebrafish orthologs of 425 human chromatin factors (**Supplementary Table 1**)

Genes (18): RAD54L, CHD1L, ATRX, EP400, ERCC6, CHMP1B, ERCC6L, SMARCA5, INO80, BTAF1, ZRANB3, SMARCA1, CHMP1A, SHPRH, SMARCAD1, NCOA2, MDM2, MDM4
Column: NIHMS529121-supplement-Supplementary_Table_1.xlsx-SNF2-5-HUMAN
Caption: morpholinos to knock down expression of 488 zebrafish orthologs of 425 human chromatin factors (**Supplementary Table 1**)

Genes (19): TOX2, TOX3, TOX, HMGA2, CIC, HMGN4, SSRP1, HMGB3, TOX4, HMGN2, HMGA1, HMGB1, HMGN3, HBP1, BBX, HMGN1, HMGB2, UBTF, HMGN5
Column: NIHMS529121-supplement-Supplementary_Table_1.xlsx-HMGbox-HUMAN
Caption: morpholinos to knock down expression of 488 zebrafish orthologs of 425 human chromatin factors (**Supplementary Table 1**)

Genes (122): PAXIP1, ZFAT, TDRD3, SFMBT1, RCOR2, SRRM2, PWWP2B, PADI4, BMI1, PES1, SATB2, YEATS4, MLLT6, RCOR3, PARP2, JPT1, SFMBT2, EPC2, TDRD7, PARP4, RCOR1, ASXL2, ZHX3, ZCWPW2, L3MBTL2, PRTN3, FXR2, L3MBTL3, MLLT1, MLLT3, TERF1, EPC1, PRMT8, CTCF, BARD1, UBE2A, MORF4L1, ACTR6, TDRD12, SMARCC1, ACTR3, DNTT, AHCTF1, NBN, XRCC1, MTF2, PDS5B, SUZ12, PRMT9, BOD1, YEATS2, TDRD9, MSL3, MIER1, ZHX1, WDR82, TDRD1, RPS6KA3, PRMT1, MLLT10, PRMT2, AKAP1, ZHX2, MOCS1, GLYR1, UNK, TERF2, STK31, PARP3, TP53BP1, SCML1, MORF4L2, MIER3, MBTD1, CARM1, PRMT7, SND1, ACTL6B, SCML2, RPS6KA5, ASXL3, UBE2B, ACTR2, L3MBTL4, RBX1, RUVBL2, DBF4B, WDR5, ASXL1, TDRD5, PRR12, ACTR5, RNF2, SATB1, ACTR8, VEZF1, EED, RNF17, TOPBP1, FXR1, MIER2, DAPK3, PRMT5, RSAD1, MST1, TDRKH, PDS5A, UHRF1, PATZ1, UHRF2, ZCWPW1, ACTL6A, TET2, L3MBTL1, REV1, PRMT6, RPS6KA4, FMR1, DBF4, SCML4, PARP1, RUVBL1
Column: NIHMS529121-supplement-Supplementary_Table_1.xlsx-additional-HUMAN
Caption: morpholinos to knock down expression of 488 zebrafish orthologs of 425 human chromatin factors (**Supplementary Table 1**)

Paper: PMC3959952
